Source: Rummagene, which extracts columns of genes from supplementary tables. Genes are given as human symbols even where the study used another organism, and not in the table's order.

Genes (17): RTL6, NSD1, PSD4, H6PD, HIF1AN, IQCE, MAB21L3, MAVS, MIEF1, TRAM2, BCR, LETM1, HPS6, IRAK1, LARGE1, BLTP2, ZC3H7B
Column: ppat.1008851.s008.xlsx-DWN_ehec_genes_overlap-Common_to_all

Genes (95): PSKH1, CEBPA, KDM4B, LRATD1, FASTKD5, MGAT5, PGPEP1, PHETA1, KHNYN, ATXN7L3, FAM53B, NUAK1, UBN1, ADCY9, ARPIN, DGKD, TMEM229B, SAP30L, CBX6, CAMKK2, ZSWIM3, NCOA5, PNPO, THRA, LRATD2, CYTH3, SH3BP5L, LASP1, KIF1C, GPR153, WSCD1, LZTS3, EXTL3, TYRO3, RAB3D, REPIN1, ABCD1, TAOK2, TBC1D16, LTO1, UNC119B, TMEM250, ZNF302, DTX4, CCDC85C, KLF13, IBA57, ZNF488, TTC7A, PGBD2, NF2, SACK1F, USP22, MGAT3, CTIF, ZBTB42, ITPRIPL2, ATP13A2, VANGL1, TOR4A, C1orf226, CYB561D1, TUBAL3, ATP2A3, OPA3, SPHK2, KRCC1, GNA11, RTL10, ABL1, ARHGAP35, NLRX1, PNPLA6, JRK, MLEC, DENND1C, XYLT1, NCAPD2, ZBED1, NDST1, TECPR2, ARHGEF37, NIPAL1, AGPAT3, ZBED4, ZFP3, KREMEN1, RAB11FIP4, PTPRB, ASTE1, CERK, TBC1D13, SACK1H, IQANK1, TEF
Column: ppat.1008851.s008.xlsx-DWN_ehec_genes_overlap-Common_to_Duodenum_Jejunum_and_Colon

Genes (20): POLR3H, UBTF, STIM1, POLR1A, TBC1D9B, ABHD15, DHX37, CLUH, SLC27A4, FBXO41, FGFR3, HCN4, TOMM40L, GALNT10, RPS6KA4, NOP9, SLC46A1, LIMD1, C2orf72, IRS1
Column: ppat.1008851.s008.xlsx-DWN_ehec_genes_overlap-Common_to_Jejunum_Ileum_and_Colon

Genes (8): PLEKHA6, FYCO1, UNC5B, MEGF8, CDC42BPB, CYP26B1, RNF43, MAT2A
Column: ppat.1008851.s008.xlsx-DWN_ehec_genes_overlap-Common_to_Duodenum_and_Jejunum_and_Ileum

Genes (12): TMEM164, ENC1, RIN2, ZNF75A, SLC26A2, KCNAB2, CTDSP2, DUSP3, SCRN1, SPRTN, DENND11, NIPAL3
Column: ppat.1008851.s008.xlsx-DWN_ehec_genes_overlap-Common_to_Duodenum_and_Colon

Genes (271): MFHAS1, AIRIM, RCC1L, IPO5, STRADB, SNX17, EPN3, CUEDC1, SH3BP4, ZNF552, COA7, TMEM102, ALAD, ZFTA, MEPCE, ZNF740, MDN1, ZNF862, FRAT2, COG8, B3GALT6, ZNF319, GNA12, KLHL12, PCNA, YEATS2, REXO4, LCMT2, FAM217B, PATZ1, RHOBTB2, NCDN, MTNAP1, SYDE2, KAT14, FASTK, MED22, ASB13, CYP2R1, SOCS7, ZBTB14, RAG1, WDR81, PIP4K2B, SCAP, WDR5, FERMT1, HMBS, APOL3, BOK, PEX5, SCAMP5, TSR1, NACC1, SOX12, RHBDD3, ZSWIM9, ATL1, DISP1, TXLNA, SLC25A34, SIRT4, PPM1F, AMIGO1, VPS26B, NR2F2, SLC9D1, PEX11A, PXMP4, ZC3H8, TIGD5, ZNF786, AMFR, RIOX1, RPUSD2, TMEM129, MRPS17, POP1, CFAP410, ATG9A, NIBAN2, HGH1, FOXA1, PRKAR2A, GRAMD1B, VSIG10, FZD7, EGLN1, DFFB, B4GAT1, ABCC2, SMYD4, SLC45A3, SKP2, URB2, METTL13, TNNI1, INKA2, NEURL4, UBE3C, POFUT1, ABCA3, GLE1, DGCR8, SPTLC3, SCYL3, ZFP41, POMGNT2, YKT6, NATD1, SKI, ENGASE, EEF2KMT, SLC35C1, SMYD5, FOCAD, ENTPD6, SNX8, CYB561, CAD, ITPKB, EPHA1, TOR3A, CCT6A, AGMAT, LAMA1, SDC3, GRK6, AGAP3, TMEM185B, CD99L2, DNAAF2, XKR8, FEM1A, NAGPA, RCOR2, RFX5, PRMT6, TBC1D24, FADD, IPO13, UBL4A, KLHDC7A, PYCR3, USP5, ZC3HC1, MOCS3, MTRES1, PTPRU, SYT12, CBX7, PYGB, TMEM139, PPP1R9B, EPHA10, SLC25A42, AGGF1, ALG12, PCSK6, MANEAL, MMP15, NEU3, FSAF1, SNX19, ZDHHC14, GPAM, LRRC45, POLRMT, CITED2, NR2F6, TRMT61B, HDHD5, EDEM3, STARD7, PFKFB4, RABL6, HEATR5A, ABHD6, ZNF468, APEH, LTK, LMNB2, MGAT4B, SRPRB, FZD1, IL17RE, KCTD2, SCRIB, B4GALT2, NELFB, TIMM21, PEX12, EEF2K, IRF2BP1, ASTN2, MAPKAP1, SP5, TUSC1, ZHX3, PEX6, PIK3R1, GAS2L1, LRRC47, SLC24A1, FURIN, FBXO9, ESRRA, ARHGEF17, SPTBN2, RNF170, HENMT1, PKDCC, P3H4, HEATR3, SLC38A12, BTBD9, ERICH5, CACFD1, BRI3BP, TSPAN17, TTL, SSH1, C1orf116, CARS2, TYSND1, BICD2, KNOP1, RIC8A, MBD3, ACOX2, CSTF2T, ZNF589, BRF1, MIOS, NCLN, TRIM65, BEST1, SIGLEC15, HTATSF1, KDM4A, LRRC20, MAPKAPK3, DGKZ, PMS1, FUT4, GCNT4, HSPA8, RNF144A, LRRC3, RPUSD1, WBP1L, IFRD2, BRD3, PHETA2, WRNIP1, GPAA1, IP6K1, ACSS1, ITPKA, DHFR2, PSPH, P2RY1, GIT1, DPH2, HECTD3, HYLS1, ANKS6, ZNF517, ABCB10, CANT1, THEM6
Column: ppat.1008851.s008.xlsx-DWN_ehec_genes_overlap-Common_to_Duodenum_and_Jejunum

Genes (41): TOM1L2, MTHFR, TECPR1, PLAC9, PPP1R10, LASP1NB, PPP1R3G, CASZ1, POLG, RAP1GAP2, TMEM184A, ZNF605, PDPK1, CDC42BPG, PRDM16, ADCY6, CAPN15, ANKRD52, FAM168B, BRPF3, DIP2C, CCDC9B, SYT5, EIF5, LIMS2, PRR5L, SCARF1, MAMDC4, ZNF607, LMTK1, DGKQ, RASSF10, ZC3H4, PITPNM3, ELFN2, TMEM94, HIPK2, CHD3, ZXDC, NT5DC2, ISX
Column: ppat.1008851.s008.xlsx-DWN_ehec_genes_overlap-Common_to_Jejunum_and_Colon

Genes (24): SACK1E, VAC14, BOP1, ESRP2, MTOR, ACACB, HNF4A, AGAP1, KRT15, LZTR1, AP3D1, RNF123, DAGLA, DCTN1, ACOT11, ACACA, XPO6, DOP1B, ABR, MYBBP1A, PI4KA, P2RY2, CLCN2, NUP210
Column: ppat.1008851.s008.xlsx-DWN_ehec_genes_overlap-Common_to_Jejunim_and_Ileum

Genes (355): TSHZ1, SCRN3, CPTP, GNB1L, PEX1, THUMPD1, PLEKHS1, SFRP5, TRAK2, RAB11FIP5, C8orf33, CYP4V2, PTPRN2, TNPO1, GEMIN5, MT1H, SYBU, TIPE1, SURF6, MOAP1, TMEM109, CFTR, MRM2, DCAF13, SLC25A10, CHLSN, TMEM171, CCDC51, TMEM79, COASY, SLC2A5, CMTR2, TSSK6, TEX2, RAP2B, GP1BA, ARF3, MAPKAPK2, THAP12, DMTN, IQSEC1, PTPN22, TRMT6, TRIM28, SLC2A2, JMJD4, ATRN, CPS1, CLCN5, AGFG2, SDR42E1, NOP56, UNC5D, SORT1, POLR1B, ZNF285, ENDOD1, NEURL1B, GLTP, ICMT, COX18, ACE, BRD8, CNPPD1, KIAA0513, CAVIN1, ST3GAL6, OBSL1, FRK, SULT2A1, WDR36, L3MBTL2, PDXP, ALDH3A2, JADE2, ZFP30, ZNF525, TRIM8, CDC42EP4, SOWAHB, PM20D2, GEMIN4, NOM1, SETD7, ZCCHC3, TOR1B, DIPK1A, ACVR1C, PSMD2, AP3M2, PKN1, ANKRD23, AGO1, TEDC2, GPRIN3, DKC1, ABCF2, SEC14L5, SPSB1, ZNF45, NSMCE3, RRP1B, RAB11FIP2, IFT70A, PRLR, MPV17L, MTRR, TGFBRAP1, HDAC11, OGFOD3, MAPK13, TMEM236, CDK6, TK2, KLHL18, GPT2, GFM1, ANKRD46, TXLNG, PELI3, ZNF595, PMM2, TGFBR2, PTPRG, CCM2, COQ8A, TBC1D4, HIC2, AP2A1, VILL, JAG2, HTRA1, ATPSCKMT, TFB2M, CHDH, TNFSF10, DIPK2A, ADAM15, CYP27A1, GPD1, INTS10, TRHDE, RNF20, SYNM, TMEM192, ATG16L1, PRX, GNPAT, KBTBD12, FAM171A1, MYH15, ADH6, ADPRS, TMEM245, LBH, TCAF2, STEAP3, WDR3, SLC25A38, RIMKLA, COG2, CYB561A3, CCNO, ZSWIM5, GPR137, CILK1, SLC25A12, DNAAF5, ILDR1, GPR180, WDR12, APOB, TRIM35, CDK20, SLC19A1, CNNM1, RASSF9, TRIM27, TOE1, CPT2, ENTR1, BST1, CLIC6, MEP1B, DDB1, TSPAN14, KLHDC3, NR1H4, NMT1, NEU4, ANKEF1, CCNQ, DTYMK, BRPF1, PTER, EVI5L, PPP1R3D, RIOK2, SDSL, TRIM68, PREB, TMEM140, DYNLL2, AKR7A2, ADO, TLR5, ZNF180, ERBB2, CSTF1, TBC1D2, SLC52A2, ALDH5A1, RBM15B, HOMER2, DDX20, NEK9, CLP1, AKT1S1, PABPC4, FBXW2, CYP2D6, ESRRG, GPRC5B, TKFC, DNAJB2, TEX261, NOL6, KIAA2013, TPRG1L, LRP10, INPP5A, MGAT1, SEPHS1, MRS2, TMEM64, TLCD3A, MXD4, KEAP1, ATXN7L3B, ZNF614, RAB15, MRTO4, PCDH7, HHAT, WDR82, FANCF, CTDSPL, CDCA7L, BSPRY, MT1M, CAMK2G, PLA2G12A, RAB40B, TRNP1, TSPAN33, RETREG2, TMEM127, MBLAC2, APPL1, TMPRSS15, DYRK1B, PARP1, RFT1, ZNF551, CCDC137, GCLC, ADCY3, SRXN1, NEK10, RPL7L1, CNNM3, INTS5, KLHL23, VOPP1, EIF3B, BTBD2, ZBTB39, TFAP4, ABCE1, ADCK2, ESCO2, SSX2IP, DSTYK, CROT, IMPACT, SESN3, MAF, CHTF8, ATIC, SLC35D1, C9orf40, ZBTB12, FGD3, CHPF2, LYRM7, BRAT1, CDC23, TGIF1, ALDH3B1, TRIB1, COLGALT2, ZNHIT2, SLC25A20, LRIG1, TACC3, KHK, CHP2, PTGR3, MARS2, SLC25A19, TCFL5, UNC93A, SMG8, ZNF790, IRAK1BP1, DIS3L, CENPB, EIF4EBP2, FAN1, CCDC127, CCND1, ICE1, TAB1, UNG, PGBD4, L3HYPDH, SLC25A15, PUS3, PTCD2, DEGS2, SRSF8, MT1G, SCO1, DUSP14, UCK2, ANO4, CCDC71, PODXL, G6PC1, SLC30A5, TPPP, DCBLD1, NLRP6, SCFD2, CASTOR2, C6orf120, ANAPC1, IVD, PDCD2, PYGO2, MAP3K21, DCAF11, PPAT, FLOT2, ZFYVE9
Column: ppat.1008851.s008.xlsx-DWN_ehec_genes_overlap-Unique_to_Duodenum

Genes (80): NLRP2, AVIL, HAS3, KLHL31, FASN, MLXIP, SAMD12, AP3S2, HCFC1, PLCD3, MYBPC1, NHSL3, ELF4, STX19, CLEC18B, SH3PXD2A, SLC45A4, GCN1, C22orf23, KSR1, PPARA, MOGAT2, TSEN2, SBF1, PRRC2B, ZSCAN31, SREBF2, MKNK2, DISP2, UFL1, PDXK, BPTF, PITPNM1, KIF7, ZNF106, TNFRSF10D, DNAJC5, CCDC17, KIF21B, IRGQ, AXL, ZCCHC14, STK35, ATXN1L, AGRN, HSD3B1, SYNPO, TSTD2, STAB2, LUZP1, OSBPL5, B3GALT5, LSS, RXRA, MON1B, KIF13B, PSTPIP1, FCGBP, C11orf86, UBAP1L, TLN1, DAPK1, KMT2D, MIS12, FSIP2, NACC2, SNX30, SPTB, MUC5B, CHST6, SLC9A3, PTPRF, MMP24, CLMN, KIFC3, ZBTB4, SMCR8, MFNG, WASF2, KLHL36
Column: ppat.1008851.s008.xlsx-DWN_ehec_genes_overlap-Unique_to_Colon

Genes (288): SCAND3, ORAI2, WDCP, IQCN, EPHB6, ASL, CDH26, HACL2, QRICH2, SAMD13, LDLRAD2, TSC2, RGP1, SETD1A, ARAP1, MCF2L, NINL, PLA2G4F, DMPK, TTPAL, ZNF629, PITPNM2, LYSMD4, ZNF780B, SLC26A1, EML3, PPM1H, GRIN3B, MLYCD, HR, TSR3, PPP6R2, NECTIN1, SPON2, APBA1, VPS9D1, PARS2, PLEKHM2, KCTD18, ZBTB40, HMGCS2, PACS2, LYNX1, DOK3, ZNF775, PARP10, CEP164, TXNDC5, NUDT18, ZNF658, ADH4, PLCB3, OPLAH, CCDC142, TMEM201, NCOR2, PRKCZ, ZNF334, GLMN, COL5A3, NOL3, CASP9, MTIF2, TBC1D7, KRT80, TMEM80, NGEF, PRKX, MROH6, ADAM22, TPRN, PTPA, ERCC4, DNMT3A, ZBED8L, ARHGEF18, CTBP2, PKD1, SGSM2, ELP6, ZNF37A, NUDT16, ZKSCAN5, CCDC88C, NOC2L, FHIP2B, CCNF, SIDT2, PPIL1, TFIP11, ZNF687, GRAMD4, MAZ, ADGRL1, IMPDH2, DEAF1, ZNF784, MNX1, ARHGEF11, MREG, IQCC, DNAAF10, KBTBD3, ZNF253, MESP2, ZNF30, EARS2, ZNF512B, SEMA4F, ZNF48, MYOM2, ARHGAP45, ZNF813, DOLK, ANKRD16, SLF2, TCHP, DVL1, POMGNT1, TMCC1, TMT1B, TCEANC2, ZMYND15, TNRC18, KIAA1549L, INTS1, CDAN1, TWNK, SIX5, ZNF594, EEPD1, ARMC6, CHRNA10, CCN4, ZBTB47, PPP1R26, CXXC1, CCL14, PRR12, FLRT3, LRRC66, CRACDL, BEND3, POMT2, SOX13, HDAC4, THEM5, SOX15, SAMM50, AQP11, CUL7, SPOUT1, THAP9, SLC10A1, PINK1, AMDHD2, ZNF395, MCRS1, ZNF587B, PCNX3, ZNF425, FIZ1, AIFM3, AJM1, PLK1, FLAD1, TTLL1, AIMP2, MOCS1, MYOM3, ZNF181, PDPR, TTYH3, FRAT1, KANK1, AFG3L2, ELMO3, EHMT2, NDUFC2, OLFM2, GCNA, NOTCH1, ATP8B2, INPP5J, BAHCC1, VPS13D, LENG9, ZBED8, ZNF282, AKNA, MKS1, LRP4, ARHGAP10, ZNF320, IL6R, KLHL27, SMG5, MZF1, AP4S1, TONSL, ZNF783, ANKZF1, RAB11FIP3, COX19, OSBPL7, THNSL2, ZNF74, POLE, ZFP62, ACTL10, GLB1L2, FBXW12, RNF216, SUOX, PKP3, USP19, ACY1, ROGDI, RPAP1, TCOF1, ARMC5, RECQL4, TAS1R3, TBCC, SPATA2L, EPOP, ZSCAN29, SENP8, CPLANE2, BCS1L, LARP1, LRRC71, FBXL6, DENND4B, RFC4, PTPN18, WFIKKN1, SAC3D1, VARS1, OARD1, ZFPM1, RCN3, NISCH, EMILIN2, PLEKHG4, HS6ST1, TNS2, ACVR2B, SYTL3, BAMBI, ZNF311, DPP9, NDOR1, LLGL1, NSUN5, PEAK3, ACOT4, CLBA1, KCNE3, OBSCN, ACTR1B, LRRC14, ZBTB7B, RNF31, ZNF689, ZNF618, SLC68A1, FBXO10, SPTBN5, ANKRD54, BAP1, FHOD1, ZBTB3, ADM2, MINK1, AMACR, VARS2, KIF13A, NMNAT1, FBXL19, THNSL1, NAPSA, RNASEL, REXO1, ABCA2, GLIS2, ZNF768, ZNF544
Column: ppat.1008851.s008.xlsx-DWN_ehec_genes_overlap-Unique_to_Jejunum

Genes (34): TMEM63A, TBCD, PLXNB1, ATP11A, ITPR3, DYNC1H1, FAM131B, SLC30A2, TBC1D14, CLCN7, SH3TC2, ARRB1, NCR3LG1, PLEKHG2, TLN2, XYLB, STRIP1, MAN2A2, SLC4A2, MYO18A, RNF213, DDX51, PTPN3, SLC43A2, SEC24C, PCSK7, LAMC1, NBEAL2, NABP1, ANKFY1, SNX29, TOMM40, WNK2, MCM3AP
Column: ppat.1008851.s008.xlsx-DWN_ehec_genes_overlap-Unique_to_Ileum

Genes (378): POMGNT1, SLC4A2, TEP1, FGFR3, KRT15, KLF13, MFNG, UGT2B7, FBH1, ZNF589, FOLH1, EPHB6, TMT1B, TSR1, GUCY2C, TMEM229B, ZNF525, RNF213, APOC3, FMO5, LXN, DTX4, ZHX3, DIPK2A, UBN1, PFKFB4, POP1, CDC42BPG, ST3GAL1, KBTBD4, LAMA1, CERK, HENMT1, SNX8, NACC2, FAM13A, ACACB, KREMEN1, CCN4, TRAM2, EGLN1, HSPA8, UCK2, LARGE1, PSD4, MLEC, CLP1, NOMO3, DGKD, ZNF823, CLCN2, ATP8B2, MAN2B1, SLC35E2B, MT1M, IQCE, TAOK2, COG8, P2RY1, NSD1, FOCAD, IPO5, NBPF9, MTREX, NEURL1B, CSMD2, VPS52, RTL6, ARHGEF37, WSCD1, ACOX2, CEP170B, XPC, ZNF552, ZBTB39, DAB2IP, ZNF770, NDUFC2, TRPM7, LIMD1, H6PD, ABHD6, DGCR8, FASN, NKAPD1, ZBTB7B, ENPEP, LYZ, ZNF862, ODC1, KLHL31, LMTK1, PRRC2B, NBPF12, IDNK, TRIM17, HSD17B11, DPP4, DIPK1A, SLC25A15, ZNF302, CCDC85C, RNF123, DISP2, STRADB, ATP13A2, ZFP62, ABITRAM, BTC, DHRS7, PRR5L, EXTL3, DHFR, STARD7, ACMSD, KMT2D, VSIG10, LIMS2, NR1I2, IVNS1ABP, FRAT1, FBXO9, RGP1, ENPP3, TRANK1, ZFP3, ABCB11, GRAMD4, TSTD2, CCDC25, CNIH4, ATXN7L3, APOBEC1, SCAND3, UNC119B, CCT6A, TSPAN17, TMEM184C, ACOT11, FZD1, BLNK, DNAJC5, ACO2, TEX2, C17orf78, PLD1, VPS13D, PLAC9, SNX19, TFIP11, INTS13, BRPF3, SLC9A3, GPAM, MTIF2, THRB, CMTR2, MAB21L3, FBXO41, SH3BP5L, GALNT4, TLN1, ATXN1L, UNC5B, AP4S1, PSKH1, FAN1, SLC25A34, EIF5, PPM1F, ANKRD31, ADCY6, TNFSF10, SCRIB, TXLNG, ENTPD5, CRYBG3, YEATS2, INTS10, AGGF1, FKTN, ZNF512B, SPPL2A, NF2, CAPN15, COL4A3, PCSK7, ITPKB, RFX5, CYP2R1, RXRA, TMEM171, DERA, DCTN1, SETDB2, MT1G, CYTH3, TBC1D13, OIT3, ZNF75A, ARHGAP35, KBTBD3, GALNT10, SLC3A1, HDAC4, XYLB, KDM4B, ABCB10, QNG1, SACK1F, CEACAM20, SLC6A4, IL6R, NEU3, CEP192, BTBD9, MAVS, PLA2G12B, CBX6, TOMM40L, DNAJC13, AGPAT3, ASAH2B, PTPRB, GIGYF1, ARSG, KLHL12, ZNF561, KCTD20, DUSP3, LRRCC1, MTHFR, KCTD18, USP22, NBPF11, ANKS6, PCM1, MDN1, ZBTB14, CDC42BPB, ARPIN, P2RY2, MTARC1, CUL7, TUBAL3, HBS1L, SCYL3, ABCA3, WASF2, THRA, NAAA, SLC35G1, MPP1, CLMN, APBA1, ZC3H7B, C1orf226, TBC1D16, BLTP2, FABP2, SOCS7, KCNG1, PRLR, ZNF445, TOM1L2, SELENOP, ABHD15, RASSF10, RHOBTB2, CYP26B1, MTNAP1, ESPL1, SACK1G, SULT1C3, KHNYN, HPS6, OPA3, ARHGEF17, SKI, RNF170, LUZP1, MYO1A, SMYD4, FMO4, RNASEL, NDST1, PNP, PEX11A, PITPNM3, SLC46A1, CNTRL, LYRM7, TMEM94, PTPN3, SBF1, NIPAL3, ANKRD52, RBKS, SH3PXD2A, TECPR1, ARHGEF11, SLC2A2, HCN4, ATL1, PEAK3, ZNF740, ASB13, IRAK1, GATM, NOMO2, TBC1D14, STAB2, TEF, MGAT3, KIAA0513, BAHCC1, SMG8, EPHA10, PARP1, KIF13B, VNN1, AQP11, ZNF646, UNC13B, CD36, MMP24, FAM53B, ITPR3, RAB11FIP4, AVIL, BPHL, RPUSD2, FAM177B, NCR3LG1, CSPG4, CAD, HECTD3, ZNF488, ZBTB42, TMCC1, DPH3, DENND11, PITPNM2, ABCD1, SLC24A1, ESCO2, RIDA, MCM3AP, MALRD1, DENND1C, CYB561D1, PTPN22, METTL13, CHDH, RNF14, ALG11, OXSM, SPTLC3, SI, MAT2A, SSX2IP, MT1H, CCDC121, SCARF1, MICAL2, ITPRIPL2, AGMAT, MEGF8, HIF1AN, RTL10, CD58, PNPO, KDM1B, CYP2D6, ACSS1, XYLT1, ESRP2, AADAC
Column: ppat.1008851.s008.xlsx-DWN_EAEC_sig_p_val_0_05-GeneSymbol

Genes (20): HPS6, PSKH1, AGPAT3, IQCE, CDC42BPB, FAM53B, H6PD, SH3BP5L, CYB561D1, ARHGEF37, EIF5, ARPIN, XYLT1, NDST1, SACK1F, MAB21L3, PTPRB, KLF13, CCDC85C, LARGE1
Column: ppat.1008851.s008.xlsx-DWN_EAEC_genes_overlap-Common_to_Duodenum_Jejunum_and_Colon

Genes (20): NEURL1B, ARHGAP35, SLC35E2B, HIF1AN, MLEC, ZC3H7B, RGP1, ZFP3, WASF2, TECPR1, PRRC2B, PITPNM3, USP22, TMEM171, CBX6, OPA3, ANKRD52, DENND1C, UBN1, KREMEN1
Column: ppat.1008851.s008.xlsx-DWN_EAEC_genes_overlap-Common_to_Duodenum_and_Colon

Genes (23): MTIF2, VSIG10, UGT2B7, CYTH3, AGGF1, ABHD6, CD36, ZBTB14, PNPO, DHFR, ENTPD5, ZNF740, ANKS6, ATL1, ACOX2, FMO4, MDN1, DGKD, GRAMD4, CAD, CLCN2, ACACB, FOCAD
Column: ppat.1008851.s008.xlsx-DWN_EAEC_genes_overlap-Common_to_Duodenum_and_Jejunum

Genes (9): THRA, RTL6, KHNYN, CYP26B1, TRANK1, PLAC9, TUBAL3, MGAT3, DTX4
Column: ppat.1008851.s008.xlsx-DWN_EAEC_genes_overlap-Common_to_Jejunum_and_Colon

Genes (119): GPAM, DCTN1, RNF123, ACO2, FAM177B, PRLR, NIPAL3, SPTLC3, CEP170B, CNTRL, TFIP11, DNAJC13, SULT1C3, NBPF11, VPS52, MAN2B1, HSPA8, SLC3A1, TMEM184C, TOMM40L, CCT6A, OXSM, SLC4A2, TBC1D16, DENND11, STARD7, ZBTB39, LYZ, ZNF589, MT1G, INTS10, PFKFB4, ITPRIPL2, TBC1D13, TEX2, TOM1L2, FAN1, TXLNG, PARP1, MT1M, ZNF552, NEU3, PEX11A, FBXO9, TSR1, FKTN, HBS1L, FOLH1, TBC1D14, ZHX3, ABITRAM, MYO1A, AGMAT, TRPM7, ZNF770, INTS13, UNC119B, HECTD3, CLP1, XYLB, SCYL3, GUCY2C, IRAK1, IPO5, ARHGEF17, CUL7, CYP2R1, YEATS2, FBH1, VPS13D, UCK2, SLC2A2, BLNK, CEP192, ESCO2, RFX5, PPM1F, NKAPD1, MALRD1, ALG11, SI, MTREX, DIPK1A, XPC, VNN1, LYRM7, ZNF445, FBXO41, METTL13, ARSG, SCARF1, GALNT4, ZNF862, KBTBD4, SNX8, RTL10, CRYBG3, MT1H, PCM1, GATM, CHDH, TNFSF10, SKI, PTPN22, ITPKB, DUSP3, NBPF9, COL4A3, SMG8, ACSS1, BTC, NOMO2, NOMO3, SETDB2, LIMD1, ZNF302, EXTL3, SCRIB, PLD1
Column: ppat.1008851.s008.xlsx-DWN_EAEC_genes_overlap-Unique_to_Duodenum

Genes (67): TEF, NACC2, STAB2, KLHL31, PITPNM2, MICAL2, ODC1, ARHGEF11, TAOK2, KCTD20, SNX19, SH3PXD2A, TMEM94, ATP13A2, MMP24, P2RY2, ATXN7L3, KIAA0513, PRR5L, TMEM229B, SACK1G, MCM3AP, SOCS7, DNAJC5, TRIM17, FASN, ZNF646, CLMN, CSPG4, TSTD2, RNASEL, ZNF561, UNC5B, KIF13B, DISP2, RAB11FIP4, MTHFR, TLN1, RXRA, NF2, ZBTB7B, LIMS2, LUZP1, AVIL, NR1I2, BTBD9, RNF213, PSD4, MAT2A, SBF1, ATXN1L, DAB2IP, GIGYF1, CAPN15, SLC9A3, KMT2D, KCNG1, ST3GAL1, ADCY6, WSCD1, BRPF3, MAVS, KDM4B, ABCB11, TRAM2, MFNG, NBPF12
Column: ppat.1008851.s008.xlsx-DWN_EAEC_genes_overlap-Unique_to_Colon

Genes (111): UNC13B, RASSF10, FRAT1, PEAK3, MPP1, STRADB, ACMSD, TSPAN17, DERA, NAAA, RNF14, FGFR3, CDC42BPG, ABHD15, RHOBTB2, LRRCC1, TMCC1, CD58, FABP2, HCN4, TEP1, CNIH4, CYP2D6, LMTK1, ABCA3, SSX2IP, RNF170, COG8, SLC35G1, KDM1B, PLA2G12B, POMGNT1, ZNF525, C17orf78, SLC25A15, ZFP62, EPHB6, KCTD18, SELENOP, PNP, CERK, SPPL2A, RBKS, ASB13, P2RY1, EGLN1, ATP8B2, KBTBD3, IL6R, TMT1B, HENMT1, CCN4, CCDC121, FZD1, BAHCC1, DIPK2A, APOC3, ABCD1, ZNF512B, ABCB10, NDUFC2, CMTR2, SLC24A1, FMO5, DPH3, KRT15, AQP11, ASAH2B, RPUSD2, KLHL12, IDNK, AADAC, CEACAM20, FAM13A, DGCR8, LXN, PTPN3, SLC6A4, APBA1, HSD17B11, AP4S1, QNG1, BPHL, ZNF75A, IVNS1ABP, ENPEP, OIT3, SLC25A34, DHRS7, CCDC25, C1orf226, SCAND3, ZBTB42, ESPL1, RIDA, ENPP3, ACOT11, LAMA1, CSMD2, DPP4, POP1, MEGF8, ANKRD31, THRB, SMYD4, EPHA10, ZNF488, MTNAP1, APOBEC1, HDAC4, ZNF823
Column: ppat.1008851.s008.xlsx-DWN_EAEC_genes_overlap-Unique_to_Jejunum

Genes (5): NCR3LG1, ITPR3, GALNT10, PCSK7, ESRP2
Column: ppat.1008851.s008.xlsx-DWN_EAEC_genes_overlap-Unique_to_Ileum

Genes (51): KRT15, ACACA, PLA2G4F, DGKD, MYO1A, SRXN1, IQCE, LARGE1, SNX19, XPO6, CEBPA, JRK, TEP1, MAB21L3, FBXO41, RNF123, BCR, PSD4, RTL6, HECTD1, MAT2A, B4GAT1, HIF1AN, CCDC85C, CDC42BPB, TMCC1, MAVS, ZC3H7B, HPS6, P2RY2, ZNF445, TRAM2, ENGASE, H6PD, SLC4A2, ACACB, LIMD1, NSD1, MEGF8, MIEF1, WSCD1, LETM1, MAN2A2, CLCN2, NOP9, SLC45A3, ACOX2, TUBAL3, LRP5, BLTP2, PGBD2
Column: ppat.1008851.s008.xlsx-DWN_aafA_genes_overlap-Common_to_all

Genes (177): CRYBG3, CASP8AP2, ZNF132, FERRY3, TYRO3, KRCC1, ZFP3, PIP4K2B, ATXN7L3, ZSCAN30, TMEM229B, ALG12, ARHGEF37, FYCO1, LTO1, ZNF253, SLC25A15, YEATS2, SOCS7, PINK1, DENND11, CHDH, RAB3D, CCDC142, USP40, SKI, KATNIP, PDPK1, CERK, WDR81, MDN1, DGKQ, AQP11, PGPEP1, ZNF488, TOM1L2, FASTKD5, PRKCZ, LRATD1, ARAP1, ZNF862, RANBP6, MLEC, USP22, TSTD2, CCL14, FAM53B, CUL7, CMTM4, NATD1, AMIGO1, PPP1R3D, PNPO, ITPRIPL2, PTPRB, DDX20, KLF13, NIPAL1, KDM4A, FAM217B, ZNF770, CYTH3, BRF2, ZNF552, ANKRD52, NIPAL3, ZNF16, TTC7A, EPHA10, MLH3, ADCY6, RIC8A, ZNF510, RASSF10, CNNM3, GAB2, SCARF1, SLC35E2B, RTL10, TBC1D16, PITPNM2, TECPR1, CEP192, TRANK1, KREMEN1, ASTE1, PHETA1, BTBD9, MED22, ZNF75A, SCRN1, AGPAT3, LMTK1, PPP1R3G, DENND1C, PITPNM3, FADD, VSIG10, UBN1, SCRIB, ZBTB42, SLF2, RNASEL, ATP13A2, ARPIN, CBX6, NCAPD2, DGCR8, TEF, ICE1, UNC13B, CHD3, NOMO2, ANKS6, SULT1C3, GPR153, ZHX3, NDST1, UNC119B, ZFTA, MTNAP1, DNMBP, EXTL3, CACNA1D, KDM4B, SOX12, EIF5, SLC24A1, PSKH1, OPA3, CYB561D1, PDXP, LAMA1, SPHK2, KIF13B, PEX11A, GOLGA1, KIF1C, NEURL4, GPAA1, SH3BP5L, VPS13D, RAB11FIP4, MGAT3, NLRX1, ZNF395, GRAMD4, TFIP11, ARHGEF11, CAD, ZBTB37, FAN1, DGKZ, SPTBN2, KHNYN, TBC1D13, TAOK2, GNA11, IL6R, IRAK1, ADCY9, ZNF512B, ZBTB40, ARHGAP35, THRA, ZNF740, SACK1F, EHMT2, RPAP1, UNC5B, XYLT1, PRRC2B, SLC25A34, C1orf226, PCSK6, HDAC4, RGP1
Column: ppat.1008851.s008.xlsx-DWN_aafA_genes_overlap-Common_to_Duodenum_Jejunum_and_Colon

Genes (31): FBH1, RPS6KA4, DHX37, KANK1, EPHA1, HCN4, ZC3H8, ACO2, GALNT10, CNNM1, VAC14, BMP4, AFG3L2, TLN2, DIRAS2, ABHD15, C2orf72, SLC35D1, ATP8B2, SCAMP5, RPUSD1, PIK3R1, BOP1, FGFR3, TOMM40L, ABHD6, SLC46A1, MTOR, POLR1A, POLR3H, POLRMT
Column: ppat.1008851.s008.xlsx-DWN_aafA_genes_overlap-Common_to_Jejunum_Ileum_and_Colon

Genes (32): MTCL2, UBTF, PRR5L, RNF43, PLXNA1, RNF213, ITPR3, MYO18A, PLXNB1, AGAP1, ELFN2, TNRC6A, ACER2, HERC2, SLC9A3, TBC1D14, KSR1, CLCN7, ANKFY1, ABR, PCSK7, SACK1E, SEC24C, CYP26B1, MTHFR, MCM3AP, ACOT11, EXOC7, ESRP2, DCTN1, HNF4A, C11orf86
Column: ppat.1008851.s008.xlsx-DWN_aafA_genes_overlap-Common_to_Duodenum_and_Jejunum_and_Ileum

Genes (25): KLHL31, RAB11FIP5, LCMT2, SAMD13, ZNF350, NCOA5, MFAP3, ZNF616, WASF2, TRA2B, DOP1A, FASTKD1, DNASE1, RPS6KC1, MMP24, SAMD12, DISP2, TMEM171, ZNF175, PRKAB2, MGAT5, ZNF518A, NEURL1B, KIAA0513, MT1E
Column: ppat.1008851.s008.xlsx-DWN_aafA_genes_overlap-Common_to_Duodenum_and_Colon

Genes (305): HDHD5, AP4S1, TCHP, NDUFS1, TSPAN17, WDR5, RIOX1, SLC3A1, HIC2, CBX7, GNA12, SENP8, ZNF619, ZNF302, TMEM168, LRRC20, CUL3, IRF2BP1, METTL18, RHOBTB1, MTERF2, THRB, ZNF468, ANAPC1, ZNF618, DYNLL1, IQANK1, TADA2A, CAMK2G, SNX7, SNX17, L3HYPDH, SCYL3, DERA, RCOR2, EPHB6, DIS3L, CHAD, EBNA1BP2, ZBED1, URB2, TMEM102, ANKRD49, ABCD1, LYSMD4, CDK4, ZNF589, RBM45, NIPAL2, LIAS, HBS1L, FOXA1, TRMT61B, PCM1, AIRIM, MTRES1, FPGT, TCEANC2, MAPKAP1, FOCAD, ABCA3, PRMT6, THUMPD3, XPO7, NIBAN2, LASP1, NEK9, ETAA1, ZNF311, TXLNG, GAS2L1, EDEM3, TTC13, RBM43, SNX8, CUEDC1, ASTN2, HYLS1, ZNF285, AGMAT, ASB13, NBPF11, ELOVL6, SIGLEC15, IPO5, MYCBP2, RCBTB1, ZNF181, GUCY2C, PPM1F, ZFYVE9, RFX5, POLG2, RNF170, PTPN3, HEATR3, COG8, SH3BP4, DHFR2, TRIM65, HPS3, CITED2, KIF13A, WDR5B, MOCS2, CUL5, EIF3L, ZNF544, RHBDD3, ATRN, ZNF594, ASF1A, ATL1, RAG1, COX18, KCTD2, ALAD, SLC25A13, GPAM, ZNF180, DNAJC13, PYCR3, SKP2, GNPAT, RHOBTB2, NEU3, VANGL1, KAT14, TMEM184C, SLC27A4, DDI2, ZBTB47, WRNIP1, MAPKAPK3, HENMT1, ATIC, HEATR5A, KITLG, GLE1, SYDE2, KBTBD3, DNAAF2, ALKBH8, CCT6A, SCAND3, MRS2, HSPA8, PPCS, TIMM21, ZBTB14, ABCE1, CRACDL, SEMA4F, CEP290, ACY1, MTREX, LYNX1, APOL3, MAP3K21, PKDCC, IPO13, TSR1, CEP295, THNSL1, ERICH5, ABITRAM, AIMP2, OMA1, CCDC121, MTERF3, INTS8, FRAT1, TBC1D4, NBPF9, ZNF845, ZNF783, FBXO9, KIAA0586, HAUS6, CASP6, ENTPD5, CMTR2, ZNF45, CSTF1, RNF14, OARD1, CCT2, SETDB2, TMEM139, TIGD2, FRAT2, HACD3, MRM1, DCAF13, ZNF219, PLCH1, ZNF493, POFUT1, INTS13, TASOR, SIRT4, LRRC3, CYB561, RPAP2, NGEF, TRIM68, P3H4, CYP2R1, FSAF1, KNOP1, FERMT1, ACMSD, TYSND1, SPTLC3, NOP56, FMO5, ZNF558, WNK2, AGGF1, LZTS3, DCBLD1, IMPACT, HEMK2, SMG8, LRATD2, IFRD2, KIAA1549L, HECTD3, PYGB, PEX12, NMT1, SDC3, DPH2, MIOS, NT5E, ACSS1, METTL13, ZMYND11, OXSM, ZNF112, KBTBD4, CDC23, PTPRU, QNG1, BEST1, RECQL, TRAK2, LTK, ITPKB, COX19, PPP1R9B, AP5M1, KALRN, CCNO, CD99L2, STARD7, MTIF2, PSMC1, FANCC, RWDD2B, EEF1B2, USP45, PPID, KCNE3, PCNA, NAGPA, TEX2, TMEM250, SAMD9, RETSAT, NUP37, PMS1, TMEM129, ZSWIM9, PEX1, GDI2, ZFP30, SLC25A20, VARS2, REXO4, STAMBPL1, CILK1, SCRN3, SHPRH, SLC30A5, STRADB, SYTL5, XKR8, TNPO1, ANKRD16, RPUSD2, PSPH, CCDC25, PSMD1, FMO4, POP1, PEX5, PFKFB4, RECQL4, DISP1, ZNF551, ZFP41, ZNF689, DFFB, ZNF525
Column: ppat.1008851.s008.xlsx-DWN_aafA_genes_overlap-Common_to_Duodenum_and_Jejunum

Genes (5): XYLB, ENC1, SLC43A2, IVNS1ABP, SLC30A2
Column: ppat.1008851.s008.xlsx-DWN_aafA_genes_overlap-Common_to_Duodenum_and_Ileum

Genes (143): INTS1, ZKSCAN1, SBF1, PHLDB1, POLG, ABL1, MYH14, CLIP3, PRDM16, LASP1NB, RALGAPA2, PHRF1, RAP1GAP2, MAST3, PKD1, PLEKHA7, DNAJC14, KLHL36, SSH1, CRACD, SMYD4, ANKZF1, PLXNA3, CCNF, SLC22A23, CAMTA2, FAM168B, UBAP1L, ACVR2B, CHD9, ZZEF1, TSC2, ZSWIM3, HIPK2, PIP5K1C, TMEM94, CDC42BPG, MZF1, GRAMD1B, NBPF12, NF2, MTMR4, UVSSA, MAP3K14, CEP170B, SMG6, PCNX3, PLEKHA6, ATP7B, PITX2, SNX15, CRAMP1, LPIN3, CASZ1, DNMT3A, ZNF561, SOX13, MAST2, OSBPL7, KMT2B, ZNF813, PLAC9, SGSM2, NISCH, IL18BP, ISX, SLC26A3, POFUT3, RSKR, CAPN15, ADGRL1, MKNK2, PLEKHH1, TRIP11, MYOM3, HTT, ABCA2, TLN1, FAM151A, CCDC9B, USP34, LLGL1, RBFOX2, MASP2, RDH13, CCDC88C, REXO1, ZNF891, TONSL, CUL9, DOCK6, RAB11FIP3, MLLT6, KMT2D, TNRC18, DTX4, INTS3, BAHCC1, PNPLA6, MYO7B, GIGYF1, PLCG1, NPHP4, SLX4, AKT2, ZBTB7B, NCOR2, IQCN, TFCP2L1, DENND4B, TRIM66, MLXIP, MEGF11, MTCL1, MYRF, MINK1, ZNF605, IBA57, SFI1, NAA40, RCN3, OPLAH, GBA2, CLCN5, SMG5, PACS2, CFAP410, SZT2, POMT2, PLCD3, ZXDC, MORN1, MCF2L, STAG3, CTIF, ZKSCAN3, AJM1, DIP2C, MAMDC4, ZNF607, QRICH2, FASN, SHROOM1
Column: ppat.1008851.s008.xlsx-DWN_aafA_genes_overlap-Common_to_Jejunum_and_Colon

Genes (9): RECQL5, MICAL2, PLB1, SLC36A1, PLEKHA2, NABP1, ATP11A, PEAK1, EVPL
Column: ppat.1008851.s008.xlsx-DWN_aafA_genes_overlap-Common_to_Ileum_and_Colon

Genes (23): ELP1, PI4KA, MFHAS1, PPFIBP2, ZFP62, ENOSF1, MYBBP1A, FRRS1, LRP4, TWNK, ZNF48, DAGLA, NBEAL2, TMEM185B, TBC1D9B, DOP1B, EME2, IRS1, SCAP, SGK2, SH3TC2, ZNF780B, UBA7
Column: ppat.1008851.s008.xlsx-DWN_aafA_genes_overlap-Common_to_Jejunim_and_Ileum

Genes (386): VSNL1, SELENOP, VNN1, ERCC6, SIRT5, KNL1, ELP3, TLR5, PLBD1, UGT2B11, RAD18, INTS12, PTPN21, ARL11, TMEM138, CFI, GPR180, NSL1, CEP20, MAOB, NEK10, CDC40, MEST, POT1, MRM2, IRAK4, SHLD2, TTC21B, PMM2, SNX2, SLC25A36, IRAK1BP1, DHX29, TEX261, HDAC11, CPS1, NIF3L1, ABCB9, GPRIN3, INTS7, AQP10, TBC1D30, RNF144A, OAT, NGRN, ZNF117, ZNF717, CLP1, IFNE, TTC27, ACE, FAM13B, DCAF6, AASDHPPT, ENTPD1, CCDC127, PTER, ARHGEF38, ILDR1, MPHOSPH10, MT1G, CHTF8, GALNT4, OSGEPL1, ALDH5A1, MYH15, LZIC, AMER1, TARBP1, BLNK, RBL2, C9orf40, WDR12, GPATCH11, KHK, MATN2, KLHL23, VNN2, ENKUR, COG2, GEMIN5, SNUPN, CLOCK, NFATC3, PUS3, SIKE1, NCAPD3, KBTBD8, GSTO2, SLC17A4, PLPBP, UTP4, RALGPS2, KCNAB2, ABHD5, RARS1, APPL1, ZNF283, HEATR1, NEK1, PLD1, NEMF, CYP3A4, ZNF23, TMEM25, KPNB1, NKAPD1, TMEM117, INTS10, ZCCHC24, GRK6, GTF2H1, MT1M, ARSG, GPAT3, CARD6, NIBAN1, ZNF232, VTA1, ZNF226, ATG16L1, BTBD10, SI, PCYOX1L, C8orf33, LTN1, TMEM245, GART, ZC3H14, ZNF614, NOL8, PPP1R9A, CROT, BCL2L15, EIF4EBP2, NCBP1, MME, CAMK1, TSHZ1, ZNF396, ZNF790, NR1H4, AMFR, DDO, THADA, ICE2, SAMD9L, ATPAF1, UTP3, ZNF852, AMD1, MTO1, ADCY3, UGT2B17, SYTL2, PLIN2, KBTBD12, SLC1A1, MAPK13, YKT6, DMD, SSX2IP, DIPK1A, CSTF2T, TTC12, ZNF124, PLCXD2, TBC1D2, SDSL, ANKRD46, ZNF33B, TMEM140, CNIH4, UCK2, LRRC8D, TLR3, MBNL3, TXNIP, SAXO6, FKTN, CNTRL, CWC27, ZFP64, VPS26B, NLRP6, TRMT61A, WDR36, ESYT3, TRIM27, SRPRB, ALDOB, ARB2A, FSBP, SOS2, CHURC1, WDR70, RTP4, ZSWIM5, MRO, WDR3, CD36, GIMAP2, CHUK, SORT1, CNOT7, BTC, CEP126, CPNE2, MFSD6L, STAMBP, RABGAP1L, ZNF786, ALG11, RFC4, GUF1, RIOK2, MT1A, LYPD6, KLHL7, ENOX2, ZNF281, ZC3H15, NAT1, NUP155, APC2, NID2, ERAP1, CHP2, PLCL2, RAB11FIP2, YAE1, TK2, CDK20, FLRT3, HYDIN, FOLH1, ZBTB39, TDP2, SLC27A2, ESCO2, TOPBP1, ENPP3, UBL4A, CP, DUSP3, EIF4B, WDR48, SLC38A9, UNC5D, MGAM, FRK, CDCA2, TRMT10A, MT1H, AQP7, TSLIG3A, PRLR, SLC25A46, NOL6, FAM177B, ZNF92, MAPDA, TXNDC5, AKR1B10, ZNF24, NOL10, GCLC, GCNT4, LYZ, MEP1A, STK17A, VWA5A, CGRRF1, NUDT12, CLRN3, CCT4, ANO4, ZNF225, KANSL3, RB1CC1, RNF227, ZNF391, ARHGEF17, SMIM31, G6PC1, NOMO3, CASP5, SMC6, CENPV, NGLY1, TFDP2, PARP1, KLHDC3, MOCOS, RIMKLA, TNFSF10, HHAT, TCFL5, NOA1, CALML4, PPP4R3B, POLD1, BCDIN3D, CCT5, RAB23, GATM, PTCD2, RAD50, MTRR, NSMAF, C17orf75, ALDH3A2, ZDHHC23, ALG14, TCN1, SNX6, PTAR1, AKR1C3, WDR35, TDRD7, SLC25A12, GCFC2, BLTP1, UTP23, VTI1B, TRAF5, ATP23, MRTO4, ITPR2, VWA8, COA1, CHRM3, DCPH1, IP6K1, CEBPZ, SYBU, ADH6, TKFC, FCGBP, ZBTB3, POLR1B, SRSF1, RNF20, PRKDC, POLR2B, WBP4, BPNT1, SLC2A2, NUP133, NAAA, SMAP1, PRX, TGFBR2, GNL3L, MANEA, HSPA4, UBA2, ALMS1, HBP1, ZNF517, DKC1, ZNF33A, PCLO, TRPM7, COLGALT2, RMDN1, DHFR, C9orf85, ZNF41, NBN, KIAA1143, ST3GAL6, LYRM7, L2HGDH, ERMAP, CNOT10, EBAG9, PKP2, MS4A8, RBMX, USPL1, ANKEF1, MCUB, UGT2B7, WDR53, SLC19A1
Column: ppat.1008851.s008.xlsx-DWN_aafA_genes_overlap-Unique_to_Duodenum

Genes (246): POLR2A, TMEM184A, JMJD7-PLA2G4B, GPR35, FHIP1B, RIMS3, STX19, DLG5, DIDO1, PSD3, MAU2, INAVA, B3GALT5, RGL4, KIF5A, ACVR1B, PPARA, CLMN, BTAF1, RBP5, VPS37B, CCDC17, DNAJC5, MYBPC1, ZNF496, CPLANE1, ZSCAN31, SPTBN5, MTMR3, MUC6, FOXM1, ZNF106, PCF11, TMPRSS3, TUBA3D, PPP1R10, ZNF710, DBNDD2, FDPS, H2AC11, POM121, ZFHX3, HOOK2, ZNF274, RGS2, INPP5J, MAPK8IP3, MFAP4, TRIM40, RUSF1, SH3PXD2A, MFNG, ZSCAN20, TMPRSS6, KIF16B, FBXL18, IFFO2, MYOM1, ZC3H4, EHBP1L1, C8orf74, MAFK, CEL, DPY19L3, AXL, DCST2, MYH7B, UFL1, ZSCAN25, RBSN, KCNC3, SMIM5, DLGAP5, ZNF623, NYNRIN, KLHL42, RUSC2, LIMS2, NR1I2, GALNS, ZNF44, KCTD20, STAB2, CIC, USP35, PITPNM1, IGF1R, AGRN, PDXK, TMCO4, OSBPL5, TET3, MYO9A, CA3, FOXK1, BAMBI, INKA2, HPX, TNXB, AVIL, MUC3A, NVL, WDTC1, AKAP13, LRCH4, MTERF1, B4GALNT3, PPP1R12B, SREBF2, PHYKPL, C2CD2, PMS2, TNRC6B, FSIP2, TTLL10, LMNTD2, TRPV2, KCNC4, CCDC144A, FCHSD1, GCN1, CSPG4, FSCN2, TTN, MIGA2, HOXB3, TOPORS, MYO9B, EEF2K, LRP1, KIF21B, LUZP1, DAB2IP, POLE, CHST6, PHKA2, CCDC57, TOR4A, HTR6, EPC1, FER, KCNMB3, SYT7, ZNF721, ZNF646, BRPF3, CCDC93, LSS, SMCR8, MPRIP, ATP2A1, PCDH1, AMH, STK35, SYT5, PPFIA4, SH3RF3, KCNJ14, PLEC, ADAMTSL4, ZNF823, RASD2, LTBP3, LRRK1, PRRC2A, ZGPAT, ANAPC2, PYROXD2, ZNF383, MLANA, ABCB11, ANKRD44, DNAH1, AKAP3, HERC1, SETD1B, KLHL18, MIB2, ZNF276, ATP2A3, GPRIN1, ZDBF2, ZNF417, TRIM17, ZCCHC14, NBEAL1, NR2C2, KCNG1, RXRA, NACC2, IGSF5, PLEKHM2, ZNF846, TUBGCP6, SYNPO, KIF1B, SMG1, ZNF708, MIDEAS, SEMA6C, TAGLN, GRK2, CTDSP2, ZNF439, NHSL3, ARMCX4, HSD3B1, GOLGA3, ADAM22, MEPCE, SHISAL1, HEATR4, UBR4, BMP8A, NFAT5, COL5A3, DNHD1, MIER3, MIS12, SDR42E1, PTPRF, HELZ2, TTC28, KIFC3, NWD1, AP3S2, ARHGAP45, TRIM56, ARL4A, ZNF160, DNAH12, ATXN1L, PPARGC1B, ZSWIM8, CD52, FLNB, ZNF696, RORC, BICD2, FRY, DIP2A, PRKG2, ZNF514, TRPV1, CHERP, RIN2
Column: ppat.1008851.s008.xlsx-DWN_aafA_genes_overlap-Unique_to_Colon

Paper: PMC7553275 (part 6 of 8)
